Gene lists read by software from the paper's tables and supplementary files (Rummagene). Names were converted to human gene symbols, whatever the organism studied; row order is not kept.

Genes (59): CENPK FECH ARG1 TMEM176B RPS7 PROS1 UBXN6 CSGALNACT1 SIRAL2 TNFRSF17 ENC1 QSOX1 BTNL3 MMP8 HLA-DQB1 HEMGN MS4A3 PVALB IL1RAP ZNF641 ARRDC4 IL5RA OLFM4 POLR2K CA1 ITGB3 PDZK1IP1 TCP11L2 FAM3B ENKUR FCRL5 RSL24D1 SUB1 LILRA3 CLEC4D RNASE3 TMEM176A TRIM10 TCL1A TNFRSF9 FUS TMTC1 CLEC4C NFXL1 TUBB1 ARHGEF12 SLC8A1 CCDC125 ZFP57 NRG1 ITLN1 ALOX15 OLR1 MMP25 TFDP2 TMOD2 NEBL PCMTD1 S100P
Column: CTM2-13-e1446-s003.docx-0-Gene_name
Caption: In our previous report using HumanNetv1, we mapped 248 of the **3**  Supporting information  Click here for additional data file

Genes (59): TCN1 ANKRD22 CXCL8 RNASET2 CDA CLU LPAR1 DNAJA4 KAZN TMOD1 MYL4 SPX LSM3 DSC1 ARHGAP18 RAP1GAP FBXL13 STAP1 ABCC4 KIF1B COX7C RBPMS2 VNN1 MS4A4A AHSP PDK4 CMBL CYP1B1 TUBB2A NDUFA2 FAXDC2 RUNDC3A ABCA13 CRISP3 ATP2B4 GYPB CD274 HPS1 IDO1 CMTM5 LY96 FCRL1 RNASE2 GYPE BPI ATP5MJ ERV3-1 PARM1 SLC14A1 FCRLA TNS1 B3GALT2 LCN2 COMMD6 SESN3 KANK2 EBF1 ANKRD55 CEACAM6
Column: CTM2-13-e1446-s003.docx-1-Gene_name
Caption: In our previous report using HumanNetv1, we mapped 248 of the **3**  Supporting information  Click here for additional data file

Genes (62): SELENBP1 ALPL BCL2L1 IGF1R GUK1 CKS2 TMEM144 LSMEM1 HLA-DOB MMP9 KYNU GYPA FAHD1 BPGM P2RY12 LILRA5 CXCL5 TBC1D22B BCL2A1 CTDSPL GMPR PLEK2 SLC4A1 CD200 MMRN1 PF4V1 PITHD1 F2RL1 CAMP ADAM28 ELAPOR1 SERPINB2 LGALS3 ISCA1 GPR146 CPT1A TSPAN5 POLB SIGLEC10 PRPF18 ACTA2 LTF BEND7 PHOSPHO1 MIMS2 FCER1A TAL1 SOX6 PDCD10 CTNNAL1 ORAI2 F5 GRAMD1C ITGA2B RPL31 LGALSL IL1R1 SERPINB10 DNAJC3 HP RHD SLC12A1
Column: CTM2-13-e1446-s003.docx-2-Gene_name
Caption: In our previous report using HumanNetv1, we mapped 248 of the **3**  Supporting information  Click here for additional data file

Genes (59): LRRN3 CD177 GSTM1 IFI44L TAS2R14 PTPRM HERC5 CXCL10 ETV7 IFI44 ZNF493 IFIT1 ZNF83 CTSW TREML4 GSTM2 SAMD12 C2CD3 OAS3 IFI6 S100B OASL C4BPA PAM KLRC4 MX1 ANK1 SPP1 ARHGAP42 CLEC12B THBS1 RNF182 VWDE LIPA SIGLEC16 CLEC12A SIAE FOLR3 NT5E DEFA4 USP18 CEACAM8 SIGLEC1 APOBEC3B AK5 NIPAL2 LIAT1 SLC12A7 MYOM2 RSAD2 ERICH1 CD24 USP53 TMEM272 JUP SERPING1 KRT73 UTS2 CFD
Column: CTM2-13-e1446-s003.docx-3-Gene_name
Caption: In our previous report using HumanNetv1, we mapped 248 of the **3**  Supporting information  Click here for additional data file

Genes (60): TMEM252 HPGD PLCB1 DSC2 BBOF1 ACKR1 ASPM RPL35A EPHB4 FAM169A NMRK1 EPSTI1 AFDN GZMH HOXB2 PBX1 ELAPOR2 DHRS12 LGALS2 DNAJC6 CCDC146 FHIP1A DOCK4 IL23R ABCG1 KIR2DS5 ADGRG1 HLA-DPB1 LIPC KLRG1 PRF1 TGFBR3 SLC67A2 GZMK CST7 DNM3 XCL1 CD8B JAK1 NOD2 RNF144B TIGIT ANK3 ISG15 SMDT1 MYEF2 LY6E RPS27 TMEM204 SPATA20 IL18RAP CMPK2 NPRL3 KLRF1 SRXN1 ARAP2 CD8A AHI1 SERPINE2 MYBL1
Column: CTM2-13-e1446-s003.docx-4-Gene_name
Caption: In our previous report using HumanNetv1, we mapped 248 of the **3**  Supporting information  Click here for additional data file

Genes (32): POFUT3 CLK4 KLRD1 NEIL3 KLRB1 ANKH HIP1 FGFBP2 PARP14 IFIT3 VN1R1 SRD5A3 RHOBTB3 MT1G GNLY MKI67 P2RX1 DHRS9 SPTAN1 CEP78 ZNF626 GRB10 NUDT7 SLAMF7 TARP SMN1 CARMIL1 CD160 SPATS2L WLS SLFN13 SPARC
Column: CTM2-13-e1446-s003.docx-5-Gene_name
Caption: In our previous report using HumanNetv1, we mapped 248 of the **3**  Supporting information  Click here for additional data file

Paper: PMC10616748
